Paper: PMC7195829 (part 3 of 3)
Source: Rummagene, which extracts columns of genes from supplementary tables. Genes are given as human symbols even where the study used another organism, and not in the table's order.

Column: peerj-08-9066-s008.xlsx-Fig_3D-ECMPride
Caption: al., 2016, as well as two experimental datasets generated from the ECM-related biological samples (**Table S8**)  Raw data for Fig. 3  Click here for additional data file
Genes (617): ACP7, ACR, ADGRB1, ADGRB2, ADGRB3, AMIGO2, AMY1A, AMY2A, ANTXR2, ANTXRL, APCDD1L, ARSB, ARSD, ARSF, ARSG, ARSH, ARSJ, ARSL, ASPHD2, ATRNL1, BCHE, BOC, BTNL3, BTNL8, C3orf80, C4BPB, CA10, CA11, CADM2, CD101, CD163L1, CD164L2, CD180, CD200R1, CD22, CD244, CD248, CD27, CD276, CD300C, CD300LD, CD300LG, CD320, CD33, CD40, CD48, CD5, CD6, CD68, CD69, CD96, CDH10, CDH11, CDH12, CDH15, CDH17, CDH18, CDH2, CDH22, CDH23, CDH24, CDH26, CDH3, CDH4, CDH7, CDHR2, CDHR3, CDHR4, CDHR5, CDON, CDSN, CEACAM1, CEACAM18, CEACAM19, CEACAM4, CEACAM5, CEACAM6, CEACAM7, CEL, CELSR1, CELSR2, CELSR3, CEMIP, CFHR1, CFHR2, CFHR3, CFHR4, CHI3L2, CHIA, CHL1, CHODL, CLEC20A, CNTFR, CNTN1, CNTN2, CNTN4, CNTN5, CNTN6, CNTNAP1, CNTNAP2, CNTNAP3, CNTNAP3B, CNTNAP4, CNTNAP5, CORIN, CPA4, CPD, CPXM1, CR1, CR1L, CR2, CRB1, CRB2, CRIPTO3, CRISP1, CRISP2, CSF2RA, CSF2RB, CSF3R, CSMD1, CSMD2, CSMD3, CTRB1, CTRB2, CTRC, CTRL, CUBN, CUZD1, CYB5D2, DCBLD1, DCBLD2, DCC, DCHS1, DCT, DDR1, DDR2, DGCR2, DKK1, DKK4, DLK1, DLK2, DLL1, DLL3, DLL4, DMKN, DNASE2, DNER, DPP6, DSC1, DSC2, DSC3, DSCAM, DSCAML1, DSG3, EDA2R, EFNA3, EFNA4, ELAPOR1, ELAPOR2, ENPP1, ENTREP2, EPHA5, EPHA6, EPOR, ERBB4, ERLEC1, F11, F3, FAP, FAS, FAT1, FAT2, FAT3, FAT4, FBXO10, FCAR, FCGR2A, FCGR3B, FCMR, FCRL1, FCRL2, FCRL3, FCRL4, FCRL5, FCRL6, FCRLA, FCRLB, FGFRL1, FLRT1, FLRT2, FLRT3, FNDC3A, FNDC3B, FOLH1, FSCN3, FSTL4, FURIN, GALNS, GAS1, GHR, GLIPR1L1, GP1BA, GP5, GP6, GRIN2D, GZMA, GZMB, GZMH, GZMK, HAVCR1, HAVCR2, HEG1, HEPACAM2, HEPH, HEPHL1, HHIPL1, HHIPL2, ICAM3, ICAM5, IDS, IFNAR1, IFNGR1, IGDCC3, IGDCC4, IGF1R, IGSF1, IGSF11, IGSF21, IGSF3, IGSF8, IGSF9, IGSF9B, IL10RA, IL10RB, IL11RA, IL12RB1, IL12RB2, IL13RA1, IL18RAP, IL20RA, IL21R, IL22RA2, IL23R, IL27RA, IL2RA, IL2RB, IL2RG, IL31RA, IL36R, IL3RA, IL40, IL5RA, IL6R, IL6ST, IL7R, IL9R, ILDR1, ILDR2, INSR, INSRR, ITGA10, ITGA11, ITGAL, ITGB6, ITGB7, ITGB8, ITGBL1, JAG1, JAG2, KIAA0319L, KIR2DL1, KIR2DL2, KIR2DL3, KIR2DL4, KIR2DL5A, KIR2DL5B, KIR2DS1, KIR2DS2, KIR2DS3, KIR2DS4, KIR2DS5, KIR3DL1, KIR3DL2, KIR3DL3, KIR3DS1, KIRREL1, KIRREL2, KIRREL3, KLK1, KLK10, KLK11, KLK12, KLK13, KLK14, KLK15, KLK2, KLK3, KLK4, KLK5, KLK6, KLK7, KLK8, KLK9, KLRB1, KREMEN1, KREMEN2, L1CAM, LAG3, LAIR2, LCT, LDLR, LDLRAD1, LDLRAD2, LDLRAD3, LDLRAD4, LEPR, LIFR, LILRA1, LILRA2, LILRA3, LILRA4, LILRA5, LILRA6, LILRB1, LILRB2, LILRB3, LILRB4, LILRB5, LINGO1, LINGO2, LRFN1, LRFN2, LRFN3, LRFN5, LRIG1, LRIG2, LRIG3, LRIT3, LRP10, LRP11, LRP12, LRP2, LRP3, LRP4, LRP5, LRP6, LRP8, LRRC15, LRRC32, LRRC4, LRRC4B, LRRC4C, LRRC55, LRRC70, LRRN4, LRRTM1, LRRTM2, LRTM2, LTBR, LTK, LY75, LY9, LYPD3, LYPD5, LYZL4, MALRD1, MAMDC4, MANSC1, MDGA1, MDGA2, MFRP, MICA, MPL, MST1R, MUC3B, MXRA8, NAGPA, NCAM1, NCR1, NCR2, NECTIN1, NECTIN3, NETO1, NETO2, NEU1, NEU2, NEU3, NFASC, NGFR, NLGN1, NLGN2, NLGN3, NLGN4Y, NOTCH1, NOTCH2, NOTCH3, NOTCH4, NOTUM, NPHS1, NRCAM, NRP2, NRROS, NRXN1, NRXN2, NRXN3, NTM, NXPH3, OC90, OMG, OPCML, OSCAR, OSMR, OTOGL, OVCH1, OVCH2, P2RX7, PCDH10, PCDH11X, PCDH11Y, PCDH15, PCDH17, PCDH18, PCDH19, PCDH20, PCDH7, PCDH8, PCDH9, PCDHA10, PCDHA13, PCDHA5, PCDHA6, PCDHA7, PCDHA9, PCDHAC1, PCDHAC2, PCDHB1, PCDHB12, PCDHB3, PCDHGA1, PCDHGA3, PCDHGA5, PCDHGA9, PCDHGB1, PCDHGB2, PCDHGB4, PCDHGB5, PCDHGB6, PCDHGB7, PCDHGC3, PCDHGC4, PCSK4, PDCD1, PEAR1, PKHD1, PKHD1L1, PLA2R1, PLPPR4, PMEL, PPIF, PRLR, PROC, PROS1, PROZ, PRSS21, PRSS22, PRSS27, PRSS33, PRSS36, PRSS37, PRSS41, PRSS48, PRSS50, PRSS53, PRSS54, PRSS55, PRSS57, PRSS8, PRTG, PSG1, PSG11, PSG2, PSG3, PSG4, PSG5, PSG6, PSG7, PSG8, PSG9, PTPRB, PTPRD, PTPRH, PTPRK, PTPRO, PTPRQ, PTPRS, PTPRT, PTPRU, R3HDML, RAET1G, RAG2, REELD1, RELT, RNF43, ROBO1, ROBO2, ROBO3, ROBO4, RTN4R, RTN4RL1, RTN4RL2, SARAF, SCARF1, SCARF2, SDK1, SDK2, SELE, SEZ6, SEZ6L2, SI, SIGLEC1, SIGLEC10, SIGLEC11, SIGLEC12, SIGLEC5, SIGLEC6, SIGLEC8, SIRPB2, SIRPD, SLAMF1, SLAMF6, SLAMF7, SLC3A1, SLITRK1, SMG8, SMPD3, SORCS1, SORL1, SSC4D, STAB2, STS, SUSD1, SUSD4, SUSD5, TARM1, TEK, TENM1, TENM2, TENM3, TENM4, TFPI2, THSD1, THSD7A, THSD7B, TIE1, TLR7, TLR8, TLR9, TMEFF1, TMEFF2, TMEM123, TMEM25, TMPRSS11A, TMPRSS11B, TMPRSS11E, TMPRSS11F, TMPRSS12, TMPRSS2, TMPRSS3, TMPRSS4, TMPRSS5, TMPRSS6, TMPRSS7, TMPRSS9, TNFRSF10A, TNFRSF10B, TNFRSF10C, TNFRSF10D, TNFRSF11A, TNFRSF14, TNFRSF1A, TNFRSF1B, TNFRSF21, TNFRSF25, TNFRSF4, TNFRSF6B, TNFRSF8, TNFRSF9, TPSB2, TPSG1, TREML2, TREML4, TRIL, TYR, TYRP1, UMOD, UMODL1, UNC5A, UNC5B, UNC5C, UNC5D, USH2A, VLDLR, VSIG1, VSIG10L, VSIG10L2, VSIG2, VSIG8, VSTM2A, WBP1L, WFDC1, WFDC2, WFDC3, WFDC8, WSCD1, ZAN, ZDHHC8, ZG16

Column: peerj-08-9066-s008.xlsx-Fig_3D-Matrisome
Caption: al., 2016, as well as two experimental datasets generated from the ECM-related biological samples (**Table S8**)  Raw data for Fig. 3  Click here for additional data file
Genes (293): AMH, ANGPT1, ANGPT4, ANGPTL1, ANGPTL3, ANGPTL5, ANXA9, AREG, ARTN, BDNF, BGLAP, BMP6, BRINP2, BRINP3, BSPH1, BTC, C1QTNF1, C1QTNF4, CBLN2, CBLN3, CCL14, CCL15, CCL16, CCL17, CCL20, CCL22, CCL23, CCL24, CCL25, CCL26, CCL27, CCL3, CCL3L3, CCL4, CCL4L1, CCL4L2, CCL7, CD209, CLCF1, CLEC10A, CLEC12A, CLEC12B, CLEC17A, CLEC19A, CLEC1A, CLEC1B, CLEC2A, CLEC2B, CLEC2D, CLEC2L, CLEC4A, CLEC4C, CLEC4D, CLEC4E, CLEC4F, CLEC4G, CLEC4M, CLEC5A, CLEC6A, CLEC7A, CNTF, CRHBP, CRLF3, CSF1, CSF2, CSF3, CSH1, CSH2, CSHL1, CST11, CST7, CST8, CST9, CST9L, CSTL1, CTF1, CTSO, CX3CL1, CXCL10, CXCL11, CXCL6, CXCL9, DHH, EDA, EGLN1, EGLN2, EGLN3, ELSPBP1, EMCN, EPGN, EPO, EREG, FAM20A, FAM20B, FASLG, FGF11, FGF12, FGF13, FGF14, FGF16, FGF17, FGF18, FGF19, FGF21, FGF22, FGF23, FGF3, FGF4, FGF6, FGF7, FGF8, FGFBP1, FGFBP3, FLT3LG, FSTL1, GDF1, GDF3, GDF5, GDF6, GDF9, GDNF, GH1, GH2, GPC2, GPC3, GPC5, GRIFIN, HBEGF, HMSD, HYAL1, HYAL2, HYAL3, HYAL4, IFNA1, IFNA10, IFNA13, IFNA14, IFNA16, IFNA17, IFNA2, IFNA21, IFNA4, IFNA5, IFNA6, IFNA7, IFNA8, IFNB1, IFNE, IFNG, IFNK, IFNW1, IGF1, IGF2, IGFBP1, IGFBP2, IGFBP3, IHH, IL10, IL11, IL12A, IL13, IL15, IL17A, IL17B, IL17C, IL17F, IL19, IL1A, IL1B, IL1RN, IL2, IL20, IL22, IL23A, IL24, IL25, IL26, IL3, IL34, IL36A, IL36B, IL36G, IL36RN, IL37, IL38, IL4, IL5, IL6, IL7, IL9, INHA, INS, INS-IGF2, INSL3, INSL5, INSL6, INTS14, INTS6L, ISM2, KITLG, KY, LEP, LGALS13, LGALS14, LGALS16, LGI2, LGI3, LIF, LMAN1L, LTB, MUC12, MUC15, MUC21, MUC22, MUC7, MUC8, MUCL1, NGF, NGLY1, NRG1, NRG4, NRTN, NTF3, NTF4, OGFOD1, OGFOD2, OPRPN, OSM, P3H2, P3H3, P4HA3, P4HTM, PAPPA2, PARM1, PDGFC, PDGFD, PGF, PI3, PIK3IP1, PLOD1, PLOD2, PLXDC1, POMZP3, PRL, PSPN, REG4, RPTN, RSPO2, RSPO3, S100A2, S100A7A, S100G, SDC4, SEMA3D, SERPINB2, SERPINE3, SERPINI1, SERPINI2, SFRP4, SFRP5, SFTA2, SPAM1, SRGN, TCHHL1, TGFA, TGFB3, TGM6, THPO, TIMP4, TNF, TNFAIP6, TNFSF11, TNFSF12, TNFSF13B, TNFSF14, TNFSF15, TNFSF18, TNFSF4, TNFSF8, TNFSF9, TSPEAR, VEGFA, VEGFB, VEGFD, VWA3A, VWA3B, VWA5B1, VWA7, WFIKKN1, WFIKKN2, XCL1, XCL2, ZFP91

Column: peerj-08-9066-s008.xlsx-Fig_3D-ECMPride_Matrisome
Caption: al., 2016, as well as two experimental datasets generated from the ECM-related biological samples (**Table S8**)  Raw data for Fig. 3  Click here for additional data file
Genes (452): ACAN, ADAM11, ADAM12, ADAM15, ADAM17, ADAM18, ADAM19, ADAM2, ADAM20, ADAM21, ADAM22, ADAM23, ADAM28, ADAM29, ADAM30, ADAM32, ADAM33, ADAM7, ADAM8, ADAMDEC1, ADAMTS1, ADAMTS10, ADAMTS12, ADAMTS13, ADAMTS14, ADAMTS15, ADAMTS16, ADAMTS17, ADAMTS18, ADAMTS19, ADAMTS2, ADAMTS20, ADAMTS3, ADAMTS5, ADAMTS6, ADAMTS7, ADAMTS8, ADAMTS9, ADAMTSL1, ADAMTSL2, ADAMTSL3, ADAMTSL4, ADAMTSL5, ADIPOQ, AMBN, AMELX, AMELY, ANGPTL2, ANGPTL6, ANGPTL7, ANOS1, ASTL, BCAN, BMP1, BMP10, BMP15, BMP2, BMP3, BMP4, BMP7, BMP8A, BMP8B, C1QA, C1QB, C1QC, C1QL1, C1QL2, C1QL3, C1QL4, C1QTNF2, C1QTNF3, C1QTNF5, C1QTNF6, C1QTNF7, C1QTNF8, C1QTNF9, C1QTNF9B, CBLN1, CBLN4, CCBE1, CCL1, CCL11, CCL13, CCL2, CCL28, CCL5, CCL8, CCN1, CCN2, CCN4, CCN6, CDCP2, CELA1, CELA2A, CELA2B, CELA3A, CELA3B, CFC1, CFC1B, CHAD, CHADL, CHRD, CHRDL1, CHRDL2, CLEC11A, CLEC14A, CLEC18A, CLEC18B, CLEC18C, CLEC3A, CLEC9A, COCH, COL11A1, COL11A2, COL13A1, COL17A1, COL19A1, COL20A1, COL22A1, COL23A1, COL24A1, COL25A1, COL26A1, COL27A1, COL28A1, COL4A6, COL7A1, COL8A2, COL9A1, COL9A2, COL9A3, COLEC10, COLEC11, COLQ, CPAMD8, CPN2, CRELD2, CRIM1, CRIPTO, CRISPLD1, CRISPLD2, CRLF1, CRNN, CSPG5, CST1, CST2, CST3, CST4, CST5, CST6, CSTA, CTHRC1, CTSF, CTSK, CTSL, CTSV, CTSW, CXCL1, CXCL14, CXCL2, CXCL3, CXCL5, CXCL8, DMP1, DSPP, ECM2, EDIL3, EGF, EGFL6, EGFL7, EGFL8, EGFLAM, ELFN1, ELFN2, EMID1, EMILIN3, EPYC, ESM1, EYS, F10, F13B, F7, FAM20C, FBLN7, FBN3, FCN2, FGF1, FGF10, FGF2, FGF20, FGF5, FGF9, FGFBP2, FGL1, FGL2, FLG, FMOD, FNDC1, FNDC7, FNDC8, FRAS1, FREM2, FREM3, FRZB, FST, FSTL3, GAS6, GDF11, GDF2, GDF7, GLDN, GPC1, GPC4, GPC6, GREM1, HAPLN1, HAPLN2, HAPLN3, HAPLN4, HCFC2, HGF, HHIP, HMCN2, HPSE, HPSE2, HTRA3, HTRA4, IBSP, IGFBP4, IGFBP5, IGFBP6, IGFBPL1, IL12B, IMPG1, IMPG2, INHBA, INHBB, INHBC, INHBE, ISM1, ITIH5, ITIH6, ITLN1, ITLN2, KAZALD1, KCP, KERA, LAMA1, LAMC2, LEFTY1, LEFTY2, LGALS12, LGALS2, LGALS4, LGALS8, LGALSL, LGI1, LOXL2, LOXL3, LOXL4, LTA, LTBP3, MASP2, MATN1, MATN3, MATN4, MBL2, MEGF10, MEGF11, MEGF6, MEGF8, MEGF9, MEP1A, MEP1B, MEPE, MFAP1, MFAP3, MMP1, MMP10, MMP11, MMP13, MMP14, MMP15, MMP16, MMP17, MMP20, MMP21, MMP23B, MMP24, MMP25, MMP26, MMP27, MMP3, MMP7, MST1, MSTN, MUC13, MUC17, MUC19, MUC2, MUC20, MUC3A, MUC4, MUC6, MXRA5, NCAN, NDNF, NELL1, NELL2, NODAL, NRG2, NRG3, NTN1, NTN3, NTN4, NTN5, NTNG1, NTNG2, NYX, OIT3, OMD, OPTC, OTOG, OTOL1, OVGP1, P3H1, PAMR1, PAPPA, PCOLCE2, PCSK5, PCSK6, PLAT, PLAU, PLXNA3, PLXNB1, PLXNB3, PODNL1, PRSS3, PTN, PXDNL, REG1A, REG1B, REG3A, REG3G, RELN, RSPO1, RSPO4, S100A1, S100A5, S100A7, S100B, S100P, S100Z, SCUBE1, SCUBE2, SCUBE3, SDC2, SDC3, SEMA3A, SEMA3E, SEMA3F, SEMA4A, SEMA4B, SEMA4C, SEMA4D, SEMA4F, SEMA4G, SEMA5A, SEMA5B, SEMA6A, SEMA6B, SEMA6C, SEMA6D, SEMA7A, SERPINA10, SERPINA11, SERPINA12, SERPINA9, SERPINB10, SERPINB11, SERPINB12, SERPINB13, SERPINB5, SERPINB7, SERPINE1, SERPINE2, SFRP1, SFRP2, SHH, SLIT2, SLIT3, SMOC1, SMOC2, SNED1, SPOCK1, SPOCK2, SPOCK3, SPON2, SPP1, SRPX2, ST14, SULF1, SULF2, SVEP1, TCHH, TECTA, TECTB, TGFB1, TGFB2, TGM1, TGM3, TGM7, THBS3, THBS4, TIMP2, TINAG, TLL1, TLL2, TMPRSS15, TNN, TNR, TPO, TSKU, VEGFC, VIT, VWA1, VWA2, VWA5B2, VWC2, VWC2L, VWCE, VWDE, WIF1, WNT1, WNT10A, WNT10B, WNT16, WNT3, WNT3A, WNT4, WNT5A, WNT5B, WNT6, WNT7A, WNT7B, WNT8A, WNT8B, ZP1, ZP2, ZP3, ZP4, ZPLD1

Column: peerj-08-9066-s008.xlsx-Fig_3D-ECMPride_ECM_proteomics_dataset
Caption: al., 2016, as well as two experimental datasets generated from the ECM-related biological samples (**Table S8**)  Raw data for Fig. 3  Click here for additional data file
Genes (117): A1BG, APOH, ARSA, ATRN, AZU1, BCAM, C1R, C1RL, C1S, C2, C4BPA, C5, C6, C7, C8A, CD163, CD46, CD55, CD5L, CD93, CDH1, CEMIP2, CFB, CFH, CFHR5, CFI, CFP, CHIT1, CMA1, CNTN3, CP, CPVL, CPZ, CRISP3, CRTAC1, CTBS, DDOST, DKK2, DPP4, DPP9, DSG1, EFNB1, ESAM, FCGBP, FETUB, GNS, GPNMB, GRN, GZMM, HLA-DRB1, HLA-DRB3, HP, HPN, HPR, ICAM1, ISLR, ITGA1, ITGA2, ITGA5, ITGA6, ITGAD, ITGAM, ITGAX, ITGB1, ITGB2, ITGB3, ITGB4, ITGB5, KLKB1, LAMP2, LECT2, LMAN2, LRP1, LRP1B, MAMDC2, MANBA, MARCO, MCAM, MET, MRC1, MRC2, NEGR1, NEO1, NPTN, NRP1, PCDH1, PIGR, PRSS23, PRTN3, PTGFRN, PTPRF, PTPRG, PTPRJ, PTPRM, RCC1, SELP, SGSH, SIGLEC7, SIGLEC9, SIRPA, SIRPB1, SIRPG, SORT1, SPINT1, SSC5D, STAB1, SUMF1, SUSD2, THBD, TMPRSS11D, TNFRSF19, TNS3, TPSAB1, TPSD1, VASN, VNN2, VSIG4

Column: peerj-08-9066-s008.xlsx-Fig_3D-Matrisome_ECM_proteomics_dataset
Caption: al., 2016, as well as two experimental datasets generated from the ECM-related biological samples (**Table S8**)  Raw data for Fig. 3  Click here for additional data file
Genes (17): ANGPT2, ANXA10, ANXA13, ANXA8, ANXA8L1, BMP5, CTSE, IL18, P4HA1, PDGFA, PDGFB, S100A3, SDC1, SFTPB, SFTPC, TNFSF10, VWA5A

Column: peerj-08-9066-s008.xlsx-Fig_3D-ECMPride_Matrisome_ECM_proteomics_dataset
Caption: al., 2016, as well as two experimental datasets generated from the ECM-related biological samples (**Table S8**)  Raw data for Fig. 3  Click here for additional data file
Genes (260): A2M, A2ML1, ABI3BP, ADAM10, ADAM9, ADAMTS4, AEBP1, AGRN, AGT, AMBP, ANGPTL4, ANXA1, ANXA11, ANXA2, ANXA3, ANXA4, ANXA5, ANXA6, ANXA7, ASPN, BGN, BMPER, C17orf58, CCL18, CCL19, CCL21, CCN5, CD109, CILP, CILP2, CLC, CLEC3B, COL10A1, COL12A1, COL14A1, COL15A1, COL16A1, COL18A1, COL1A1, COL1A2, COL21A1, COL2A1, COL3A1, COL4A1, COL4A2, COL4A3, COL4A4, COL4A5, COL5A1, COL5A2, COL5A3, COL6A1, COL6A2, COL6A3, COL6A5, COL6A6, COL8A1, COLEC12, COMP, CRELD1, CSPG4, CSTB, CTSA, CTSB, CTSC, CTSD, CTSG, CTSH, CTSS, CTSZ, CXCL12, CXCL13, DCN, DMBT1, DPT, EBI3, ECM1, EFEMP1, EFEMP2, ELANE, ELN, EMILIN1, EMILIN2, F12, F13A1, F2, F9, FBLN1, FBLN2, FBLN5, FBN1, FBN2, FCN1, FCN3, FGA, FGB, FGG, FLG2, FN1, FREM1, GDF10, GDF15, HABP2, HCFC1, HGFAC, HMCN1, HPX, HRG, HRNR, HSPG2, HTRA1, IGFALS, IGFBP7, IGSF10, IL16, IL17D, ITIH1, ITIH2, ITIH3, ITIH4, KNG1, LAMA2, LAMA3, LAMA4, LAMA5, LAMB1, LAMB2, LAMB3, LAMB4, LAMC1, LAMC3, LGALS1, LGALS3, LGALS7, LGALS9, LGALS9B, LGALS9C, LGI4, LMAN1, LOX, LOXL1, LPA, LRG1, LTBP1, LTBP2, LTBP4, LUM, MASP1, MATN2, MDK, MFAP2, MFAP4, MFAP5, MFGE8, MGP, MMP12, MMP19, MMP2, MMP28, MMP8, MMP9, MMRN1, MMRN2, MUC1, MUC16, MUC5AC, MUC5B, NID1, NID2, NPNT, OGN, P4HA2, PAPLN, PCOLCE, PF4, PF4V1, PLG, PLOD3, PLXDC2, PLXNA1, PLXNA2, PLXNA4, PLXNB2, PLXNC1, PLXND1, PODN, POSTN, PPBP, PRELP, PRG2, PRG3, PRG4, PRSS1, PRSS12, PRSS2, PXDN, PZP, S100A10, S100A11, S100A12, S100A13, S100A14, S100A16, S100A4, S100A6, S100A8, S100A9, SBSPON, SEMA3B, SEMA3C, SEMA3G, SERPINA1, SERPINA2, SERPINA3, SERPINA4, SERPINA5, SERPINA6, SERPINA7, SERPINB1, SERPINB3, SERPINB4, SERPINB6, SERPINB8, SERPINB9, SERPINC1, SERPIND1, SERPINF1, SERPINF2, SERPING1, SERPINH1, SFTPA1, SFTPA2, SFTPD, SLIT1, SLPI, SPARC, SPARCL1, SPON1, SRPX, TGFBI, TGM2, TGM4, TGM5, THBS1, THBS2, THSD4, TIMP1, TIMP3, TINAGL1, TNC, TNFSF13, TNXB, VCAN, VTN, VWF, WNT11, WNT2, WNT2B, WNT9A, WNT9B

Column: peerj-08-9066-s007.xlsx-Supplemental_Table_S7-Unnamed_1; peerj-08-9066-s007.xlsx-Supplemental_Table_S7-Unnamed_12
Caption: ECM proteins and compose the theoretical reference dataset of human ECM proteins (named ECMPrideDB, **Table S7**)  A comprehensive collection of theoretical human ECM proteins predicted by ECMPrideFor each ECM protein predicted by ECMPride, the information of six relevant databases (including Human Protein Atlas, ExoCarta, GO, MatrixDB, String, and EntreZ) is used for annotation. “label_HumanProteinAtlas” represents the location annotation from Human Protein Atlas (membrane, secreted, membrane&secreted, or intracellular). “label_ExoCarta” represents the exosome evidence provided by ExoCarta. “label_GO” shows the extracellular-relative Cellular Components annotation in GO, including “extracellular matrix”, “extracellular space”, “extracellular region” or “extracellular exosome”, also the corresponding GO term are listed in “label_GO_term”. “InterPro_core_Matrisome” shows domains that define the core Matrisome contained in the genes found only in ECMPrideDB. “–” represents this gene is both contained by ECMPrideDB and Matrisome. “Interaction_MatriDB” shows all Matrisome genes that interact with genes found only in ECMPrideDB (evidence from the MatrixDB database). “–” represents this gene is both contained by ECMPrideDB and Matrisome. “Interaction_String” shows all Matrisome genes that interact with genes found only in ECMPrideDB (evidence from the String database). “–” represents this gene is both contained by ECMPrideDB and Matrisome. “EntreZ link” provides the hyperlink to the corresponding entrez gene summary for each gene in ECMPrideDB  Click here for additional data file
Genes (1446): A1BG, A2M, A2ML1, ABI3BP, ACAN, ACP7, ACR, ADAM10, ADAM11, ADAM12, ADAM15, ADAM17, ADAM18, ADAM19, ADAM2, ADAM20, ADAM21, ADAM22, ADAM23, ADAM28, ADAM29, ADAM30, ADAM32, ADAM33, ADAM7, ADAM8, ADAM9, ADAMDEC1, ADAMTS1, ADAMTS10, ADAMTS12, ADAMTS13, ADAMTS14, ADAMTS15, ADAMTS16, ADAMTS17, ADAMTS18, ADAMTS19, ADAMTS2, ADAMTS20, ADAMTS3, ADAMTS4, ADAMTS5, ADAMTS6, ADAMTS7, ADAMTS8, ADAMTS9, ADAMTSL1, ADAMTSL2, ADAMTSL3, ADAMTSL4, ADAMTSL5, ADGRB1, ADGRB2, ADGRB3, ADIPOQ, AEBP1, AGRN, AGT, AMBN, AMBP, AMELX, AMELY, AMIGO2, AMY1A, AMY2A, ANGPTL2, ANGPTL4, ANGPTL6, ANGPTL7, ANOS1, ANTXR2, ANTXRL, ANXA1, ANXA11, ANXA2, ANXA3, ANXA4, ANXA5, ANXA6, ANXA7, APCDD1L, APOH, ARSA, ARSB, ARSD, ARSF, ARSG, ARSH, ARSJ, ARSL, ASPHD2, ASPN, ASTL, ATRN, ATRNL1, AZU1, BCAM, BCAN, BCHE, BGN, BMP1, BMP10, BMP15, BMP2, BMP3, BMP4, BMP7, BMP8A, BMP8B, BMPER, BOC, BTNL3, BTNL8, C17orf58, C1QA, C1QB, C1QC, C1QL1, C1QL2, C1QL3, C1QL4, C1QTNF2, C1QTNF3, C1QTNF5, C1QTNF6, C1QTNF7, C1QTNF8, C1QTNF9, C1QTNF9B, C1R, C1RL, C1S, C2, C3orf80, C4BPA, C4BPB, C5, C6, C7, C8A, CA10, CA11, CADM2, CBLN1, CBLN4, CCBE1, CCL1, CCL11, CCL13, CCL18, CCL19, CCL2, CCL21, CCL28, CCL5, CCL8, CCN1, CCN2, CCN4, CCN5, CCN6, CD101, CD109, CD163, CD163L1, CD164L2, CD180, CD200R1, CD22, CD244, CD248, CD27, CD276, CD300C, CD300LD, CD300LG, CD320, CD33, CD40, CD46, CD48, CD5, CD55, CD5L, CD6, CD68, CD69, CD93, CD96, CDCP2, CDH1, CDH10, CDH11, CDH12, CDH15, CDH17, CDH18, CDH2, CDH22, CDH23, CDH24, CDH26, CDH3, CDH4, CDH7, CDHR2, CDHR3, CDHR4, CDHR5, CDON, CDSN, CEACAM1, CEACAM18, CEACAM19, CEACAM4, CEACAM5, CEACAM6, CEACAM7, CEL, CELA1, CELA2A, CELA2B, CELA3A, CELA3B, CELSR1, CELSR2, CELSR3, CEMIP, CEMIP2, CFB, CFC1, CFC1B, CFH, CFHR1, CFHR2, CFHR3, CFHR4, CFHR5, CFI, CFP, CHAD, CHADL, CHI3L2, CHIA, CHIT1, CHL1, CHODL, CHRD, CHRDL1, CHRDL2, CILP, CILP2, CLC, CLEC11A, CLEC14A, CLEC18A, CLEC18B, CLEC18C, CLEC20A, CLEC3A, CLEC3B, CLEC9A, CMA1, CNTFR, CNTN1, CNTN2, CNTN3, CNTN4, CNTN5, CNTN6, CNTNAP1, CNTNAP2, CNTNAP3, CNTNAP3B, CNTNAP4, CNTNAP5, COCH, COL10A1, COL11A1, COL11A2, COL12A1, COL13A1, COL14A1, COL15A1, COL16A1, COL17A1, COL18A1, COL19A1, COL1A1, COL1A2, COL20A1, COL21A1, COL22A1, COL23A1, COL24A1, COL25A1, COL26A1, COL27A1, COL28A1, COL2A1, COL3A1, COL4A1, COL4A2, COL4A3, COL4A4, COL4A5, COL4A6, COL5A1, COL5A2, COL5A3, COL6A1, COL6A2, COL6A3, COL6A5, COL6A6, COL7A1, COL8A1, COL8A2, COL9A1, COL9A2, COL9A3, COLEC10, COLEC11, COLEC12, COLQ, COMP, CORIN, CP, CPA4, CPAMD8, CPD, CPN2, CPVL, CPXM1, CPZ, CR1, CR1L, CR2, CRB1, CRB2, CRELD1, CRELD2, CRIM1, CRIPTO, CRIPTO3, CRISP1, CRISP2, CRISP3, CRISPLD1, CRISPLD2, CRLF1, CRNN, CRTAC1, CSF2RA, CSF2RB, CSF3R, CSMD1, CSMD2, CSMD3, CSPG4, CSPG5, CST1, CST2, CST3, CST4, CST5, CST6, CSTA, CSTB, CTBS, CTHRC1, CTRB1, CTRB2, CTRC, CTRL, CTSA, CTSB, CTSC, CTSD, CTSF, CTSG, CTSH, CTSK, CTSL, CTSS, CTSV, CTSW, CTSZ, CUBN, CUZD1, CXCL1, CXCL12, CXCL13, CXCL14, CXCL2, CXCL3, CXCL5, CXCL8, CYB5D2, DCBLD1, DCBLD2, DCC, DCHS1, DCN, DCT, DDOST, DDR1, DDR2, DGCR2, DKK1, DKK2, DKK4, DLK1, DLK2, DLL1, DLL3, DLL4, DMBT1, DMKN, DMP1, DNASE2, DNER, DPP4, DPP6, DPP9, DPT, DSC1, DSC2, DSC3, DSCAM, DSCAML1, DSG1, DSG3, DSPP, EBI3, ECM1, ECM2, EDA2R, EDIL3, EFEMP1, EFEMP2, EFNA3, EFNA4, EFNB1, EGF, EGFL6, EGFL7, EGFL8, EGFLAM, ELANE, ELAPOR1, ELAPOR2, ELFN1, ELFN2, ELN, EMID1, EMILIN1, EMILIN2, EMILIN3, ENPP1, ENTREP2, EPHA5, EPHA6, EPOR, EPYC, ERBB4, ERLEC1, ESAM, ESM1, EYS, F10, F11, F12, F13A1, F13B, F2, F3, F7, F9, FAM20C, FAP, FAS, FAT1, FAT2, FAT3, FAT4, FBLN1, FBLN2, FBLN5, FBLN7, FBN1, FBN2, FBN3, FBXO10, FCAR, FCGBP, FCGR2A, FCGR3B, FCMR, FCN1, FCN2, FCN3, FCRL1, FCRL2, FCRL3, FCRL4, FCRL5, FCRL6, FCRLA, FCRLB, FETUB, FGA, FGB, FGF1, FGF10, FGF2, FGF20, FGF5, FGF9, FGFBP2, FGFRL1, FGG, FGL1, FGL2, FLG, FLG2, FLRT1, FLRT2, FLRT3, FMOD, FN1, FNDC1, FNDC3A, FNDC3B, FNDC7, FNDC8, FOLH1, FRAS1, FREM1, FREM2, FREM3, FRZB, FSCN3, FST, FSTL3, FSTL4, FURIN, GALNS, GAS1, GAS6, GDF10, GDF11, GDF15, GDF2, GDF7, GHR, GLDN, GLIPR1L1, GNS, GP1BA, GP5, GP6, GPC1, GPC4, GPC6, GPNMB, GREM1, GRIN2D, GRN, GZMA, GZMB, GZMH, GZMK, GZMM, HABP2, HAPLN1, HAPLN2, HAPLN3, HAPLN4, HAVCR1, HAVCR2, HCFC1, HCFC2, HEG1, HEPACAM2, HEPH, HEPHL1, HGF, HGFAC, HHIP, HHIPL1, HHIPL2, HLA-DRB1, HLA-DRB3, HMCN1, HMCN2, HP, HPN, HPR, HPSE, HPSE2, HPX, HRG, HRNR, HSPG2, HTRA1, HTRA3, HTRA4, IBSP, ICAM1, ICAM3, ICAM5, IDS, IFNAR1, IFNGR1, IGDCC3, IGDCC4, IGF1R, IGFALS, IGFBP4, IGFBP5, IGFBP6, IGFBP7, IGFBPL1, IGSF1, IGSF10, IGSF11, IGSF21, IGSF3, IGSF8, IGSF9, IGSF9B, IL10RA, IL10RB, IL11RA, IL12B, IL12RB1, IL12RB2, IL13RA1, IL16, IL17D, IL18RAP, IL20RA, IL21R, IL22RA2, IL23R, IL27RA, IL2RA, IL2RB, IL2RG, IL31RA, IL36R, IL3RA, IL40, IL5RA, IL6R, IL6ST, IL7R, IL9R, ILDR1, ILDR2, IMPG1, IMPG2, INHBA, INHBB, INHBC, INHBE, INSR, INSRR, ISLR, ISM1, ITGA1, ITGA10, ITGA11, ITGA2, ITGA5, ITGA6, ITGAD, ITGAL, ITGAM, ITGAX, ITGB1, ITGB2, ITGB3, ITGB4, ITGB5, ITGB6, ITGB7, ITGB8, ITGBL1, ITIH1, ITIH2, ITIH3, ITIH4, ITIH5, ITIH6, ITLN1, ITLN2, JAG1, JAG2, KAZALD1, KCP, KERA, KIAA0319L, KIR2DL1, KIR2DL2, KIR2DL3, KIR2DL4, KIR2DL5A, KIR2DL5B, KIR2DS1, KIR2DS2, KIR2DS3, KIR2DS4, KIR2DS5, KIR3DL1, KIR3DL2, KIR3DL3, KIR3DS1, KIRREL1, KIRREL2, KIRREL3, KLK1, KLK10, KLK11, KLK12, KLK13, KLK14, KLK15, KLK2, KLK3, KLK4, KLK5, KLK6, KLK7, KLK8, KLK9, KLKB1, KLRB1, KNG1, KREMEN1, KREMEN2, L1CAM, LAG3, LAIR2, LAMA1, LAMA2, LAMA3, LAMA4, LAMA5, LAMB1, LAMB2, LAMB3, LAMB4, LAMC1, LAMC2, LAMC3, LAMP2, LCT, LDLR, LDLRAD1, LDLRAD2, LDLRAD3, LDLRAD4, LECT2, LEFTY1, LEFTY2, LEPR, LGALS1, LGALS12, LGALS2, LGALS3, LGALS4, LGALS7, LGALS8, LGALS9, LGALS9B, LGALS9C, LGALSL, LGI1, LGI4, LIFR, LILRA1, LILRA2, LILRA3, LILRA4, LILRA5, LILRA6, LILRB1, LILRB2, LILRB3, LILRB4, LILRB5, LINGO1, LINGO2, LMAN1, LMAN2, LOX, LOXL1, LOXL2, LOXL3, LOXL4, LPA, LRFN1, LRFN2, LRFN3, LRFN5, LRG1, LRIG1, LRIG2, LRIG3, LRIT3, LRP1, LRP10, LRP11, LRP12, LRP1B, LRP2, LRP3, LRP4, LRP5, LRP6, LRP8, LRRC15, LRRC32, LRRC4, LRRC4B, LRRC4C, LRRC55, LRRC70, LRRN4, LRRTM1, LRRTM2, LRTM2, LTA, LTBP1, LTBP2, LTBP3, LTBP4, LTBR, LTK, LUM, LY75, LY9, LYPD3, LYPD5, LYZL4, MALRD1, MAMDC2, MAMDC4, MANBA, MANSC1, MARCO, MASP1, MASP2, MATN1, MATN2, MATN3, MATN4, MBL2, MCAM, MDGA1, MDGA2, MDK, MEGF10, MEGF11, MEGF6, MEGF8, MEGF9, MEP1A, MEP1B, MEPE, MET, MFAP1, MFAP2, MFAP3, MFAP4, MFAP5, MFGE8, MFRP, MGP, MICA, MMP1, MMP10, MMP11, MMP12, MMP13, MMP14, MMP15, MMP16, MMP17, MMP19, MMP2, MMP20, MMP21, MMP23B, MMP24, MMP25, MMP26, MMP27, MMP28, MMP3, MMP7, MMP8, MMP9, MMRN1, MMRN2, MPL, MRC1, MRC2, MST1, MST1R, MSTN, MUC1, MUC13, MUC16, MUC17, MUC19, MUC2, MUC20, MUC3A, MUC3B, MUC4, MUC5AC, MUC5B, MUC6, MXRA5, MXRA8, NAGPA, NCAM1, NCAN, NCR1, NCR2, NDNF, NECTIN1, NECTIN3, NEGR1, NELL1, NELL2, NEO1, NETO1, NETO2, NEU1, NEU2, NEU3, NFASC, NGFR, NID1, NID2, NLGN1, NLGN2, NLGN3, NLGN4Y, NODAL, NOTCH1, NOTCH2, NOTCH3, NOTCH4, NOTUM, NPHS1, NPNT, NPTN, NRCAM, NRG2, NRG3, NRP1, NRP2, NRROS, NRXN1, NRXN2, NRXN3, NTM, NTN1, NTN3, NTN4, NTN5, NTNG1, NTNG2, NXPH3, NYX, OC90, OGN, OIT3, OMD, OMG, OPCML, OPTC, OSCAR, OSMR, OTOG, OTOGL, OTOL1, OVCH1, OVCH2, OVGP1, P2RX7, P3H1, P4HA2, PAMR1, PAPLN, PAPPA, PCDH1, PCDH10, PCDH11X, PCDH11Y, PCDH15, PCDH17, PCDH18, PCDH19, PCDH20, PCDH7, PCDH8, PCDH9, PCDHA10, PCDHA13, PCDHA5, PCDHA6, PCDHA7, PCDHA9, PCDHAC1, PCDHAC2, PCDHB1, PCDHB12, PCDHB3, PCDHGA1, PCDHGA3, PCDHGA5, PCDHGA9, PCDHGB1, PCDHGB2, PCDHGB4, PCDHGB5, PCDHGB6, PCDHGB7, PCDHGC3, PCDHGC4, PCOLCE, PCOLCE2, PCSK4, PCSK5, PCSK6, PDCD1, PEAR1, PF4, PF4V1, PIGR, PKHD1, PKHD1L1, PLA2R1, PLAT, PLAU, PLG, PLOD3, PLPPR4, PLXDC2, PLXNA1, PLXNA2, PLXNA3, PLXNA4, PLXNB1, PLXNB2, PLXNB3, PLXNC1, PLXND1, PMEL, PODN, PODNL1, POSTN, PPBP, PPIF, PRELP, PRG2, PRG3, PRG4, PRLR, PROC, PROS1, PROZ, PRSS1, PRSS12, PRSS2, PRSS21, PRSS22, PRSS23, PRSS27, PRSS3, PRSS33, PRSS36, PRSS37, PRSS41, PRSS48, PRSS50, PRSS53, PRSS54, PRSS55, PRSS57, PRSS8, PRTG, PRTN3, PSG1, PSG11, PSG2, PSG3, PSG4, PSG5, PSG6, PSG7, PSG8, PSG9, PTGFRN, PTN, PTPRB, PTPRD, PTPRF, PTPRG, PTPRH, PTPRJ, PTPRK, PTPRM, PTPRO, PTPRQ, PTPRS, PTPRT, PTPRU, PXDN, PXDNL, PZP, R3HDML, RAET1G, RAG2, RCC1, REELD1, REG1A, REG1B, REG3A, REG3G, RELN, RELT, RNF43, ROBO1, ROBO2, ROBO3, ROBO4, RSPO1, RSPO4, RTN4R, RTN4RL1, RTN4RL2, S100A1, S100A10, S100A11, S100A12, S100A13, S100A14, S100A16, S100A4, S100A5, S100A6, S100A7, S100A8, S100A9, S100B, S100P, S100Z, SARAF, SBSPON, SCARF1, SCARF2, SCUBE1, SCUBE2, SCUBE3, SDC2, SDC3, SDK1, SDK2, SELE, SELP, SEMA3A, SEMA3B, SEMA3C, SEMA3E, SEMA3F, SEMA3G, SEMA4A, SEMA4B, SEMA4C, SEMA4D, SEMA4F, SEMA4G, SEMA5A, SEMA5B, SEMA6A, SEMA6B, SEMA6C, SEMA6D, SEMA7A, SERPINA1, SERPINA10, SERPINA11, SERPINA12, SERPINA2, SERPINA3, SERPINA4, SERPINA5, SERPINA6, SERPINA7, SERPINA9, SERPINB1, SERPINB10, SERPINB11, SERPINB12, SERPINB13, SERPINB3, SERPINB4, SERPINB5, SERPINB6, SERPINB7, SERPINB8, SERPINB9, SERPINC1, SERPIND1, SERPINE1, SERPINE2, SERPINF1, SERPINF2, SERPING1, SERPINH1, SEZ6, SEZ6L2, SFRP1, SFRP2, SFTPA1, SFTPA2, SFTPD, SGSH, SHH, SI, SIGLEC1, SIGLEC10, SIGLEC11, SIGLEC12, SIGLEC5, SIGLEC6, SIGLEC7, SIGLEC8, SIGLEC9, SIRPA, SIRPB1, SIRPB2, SIRPD, SIRPG, SLAMF1, SLAMF6, SLAMF7, SLC3A1, SLIT1, SLIT2, SLIT3, SLITRK1, SLPI, SMG8, SMOC1, SMOC2, SMPD3, SNED1, SORCS1, SORL1, SORT1, SPARC, SPARCL1, SPINT1, SPOCK1, SPOCK2, SPOCK3, SPON1, SPON2, SPP1, SRPX, SRPX2, SSC4D, SSC5D, ST14, STAB1, STAB2, STS, SULF1, SULF2, SUMF1, SUSD1, SUSD2, SUSD4, SUSD5, SVEP1, TARM1, TCHH, TECTA, TECTB, TEK, TENM1, TENM2, TENM3, TENM4, TFPI2, TGFB1, TGFB2, TGFBI, TGM1, TGM2, TGM3, TGM4, TGM5, TGM7, THBD, THBS1, THBS2, THBS3, THBS4, THSD1, THSD4, THSD7A, THSD7B, TIE1, TIMP1, TIMP2, TIMP3, TINAG, TINAGL1, TLL1, TLL2, TLR7, TLR8, TLR9, TMEFF1, TMEFF2, TMEM123, TMEM25, TMPRSS11A, TMPRSS11B, TMPRSS11D, TMPRSS11E, TMPRSS11F, TMPRSS12, TMPRSS15, TMPRSS2, TMPRSS3, TMPRSS4, TMPRSS5, TMPRSS6, TMPRSS7, TMPRSS9, TNC, TNFRSF10A, TNFRSF10B, TNFRSF10C, TNFRSF10D, TNFRSF11A, TNFRSF14, TNFRSF19, TNFRSF1A, TNFRSF1B, TNFRSF21, TNFRSF25, TNFRSF4, TNFRSF6B, TNFRSF8, TNFRSF9, TNFSF13, TNN, TNR, TNS3, TNXB, TPO, TPSAB1, TPSB2, TPSD1, TPSG1, TREML2, TREML4, TRIL, TSKU, TYR, TYRP1, UMOD, UMODL1, UNC5A, UNC5B, UNC5C, UNC5D, USH2A, VASN, VCAN, VEGFC, VIT, VLDLR, VNN2, VSIG1, VSIG10L, VSIG10L2, VSIG2, VSIG4, VSIG8, VSTM2A, VTN, VWA1, VWA2, VWA5B2, VWC2, VWC2L, VWCE, VWDE, VWF, WBP1L, WFDC1, WFDC2, WFDC3, WFDC8, WIF1, WNT1, WNT10A, WNT10B, WNT11, WNT16, WNT2, WNT2B, WNT3, WNT3A, WNT4, WNT5A, WNT5B, WNT6, WNT7A, WNT7B, WNT8A, WNT8B, WNT9A, WNT9B, WSCD1, ZAN, ZDHHC8, ZG16, ZP1, ZP2, ZP3, ZP4, ZPLD1
